Source: Rummagene, which extracts columns of genes from supplementary tables. Genes are given as human symbols even where the study used another organism, and not in the table's order.

Genes (1951): AAAS, AARS1, AASS, ABCB7, ABCD1, ABCD3, ABCE1, ABCF1, ABHD10, ABHD12, ABHD14B, ABI1, ACAA1, ACAA2, ACACA, ACAD9, ACADM, ACADS, ACADSB, ACADVL, ACAT1, ACAT2, ACIN1, ACLY, ACO1, ACO2, ACOT1, ACOT13, ACOT7, ACOT9, ACOX1, ACSF2, ACSL1, ACSL3, ACSL4, ACSL5, ACTB, ACTC1, ACTG1, ACTL6A, ACTN1, ACTN2, ACTN4, ACTR1A, ACTR2, ACTR3, ADAM10, ADAM17, ADAMTS2, ADAR, ADD1, ADH5, ADPGK, ADRM1, ADSS2, AFG2A, AFG3L2, AGL, AGPS, AGRN, AHCY, AHCYL1, AHNAK, AHSA1, AIFM1, AIFM2, AIMP1, AIMP2, AK1, AK2, AK3, AK4, AKR1A1, AKR1B1, AKR1C1, AKR7A2, AKT1, ALDH18A1, ALDH1A1, ALDH1A2, ALDH1A3, ALDH1B1, ALDH2, ALDH3A2, ALDH4A1, ALDH5A1, ALDH6A1, ALDH7A1, ALDH9A1, ALDOA, ALDOC, ALG2, ALOX5, ALYREF, ANKFY1, ANLN, ANP32A, ANP32B, ANP32E, ANPEP, ANXA1, ANXA11, ANXA2, ANXA3, ANXA4, ANXA6, ANXA7, AP1M1, AP2A1, AP2A2, AP2B1, AP2M1, AP3B1, AP3D1, AP3M1, APEX1, API5, APMAP, APOBEC3C, APOC3, APP, APRT, AQR, ARCN1, ARF1, ARF4, ARF6, ARHGAP1, ARHGDIA, ARHGDIB, ARHGEF1, ARHGEF2, ARL8B, ARPC1B, ARPC2, ARPC3, ARPC4, ARPC5, ARRB2, ASL, ASMTL, ASPH, ASS1, ATAD1, ATAD3A, ATAD3B, ATG3, ATIC, ATL2, ATL3, ATP13A1, ATP1A1, ATP1B1, ATP1B3, ATP2A2, ATP2B4, ATP2C1, ATP5F1A, ATP5F1B, ATP5F1C, ATP5F1D, ATP5F1E, ATP5ME, ATP5MF, ATP5MG, ATP5MK, ATP5PB, ATP5PD, ATP5PO, ATP6AP2, ATP6V0A1, ATP6V0D1, ATP6V1A, ATP6V1B2, ATP6V1C1, ATP6V1E1, ATP6V1G1, ATP6V1H, AUH, AURKB, B2M, B3GAT3, BAG2, BAG6, BANF1, BASP1, BAX, BAZ1B, BCAM, BCAP31, BCAS2, BCKDHA, BCKDHB, BCLAF1, BCS1L, BDH1, BDH2, BLVRA, BLVRB, BMP1, BMS1, BOLA2, BRI3BP, BRIX1, BSG, BTAF1, BTF3, BUB3, BUD31, BYSL, BZW1, C1QBP, CACYBP, CAD, CALD1, CALR, CALU, CAMK2D, CAND1, CANX, CAP1, CAPG, CAPN2, CAPNS1, CAPRIN1, CAPZA1, CAPZA2, CAPZB, CARHSP1, CARM1, CAT, CAV1, CAVIN1, CBR1, CBR3, CBX3, CBX5, CCAR2, CCDC47, CCDC80, CCN1, CCT2, CCT3, CCT4, CCT5, CCT6A, CCT7, CCT8, CD2BP2, CD44, CD59, CDC42, CDC50A, CDC5L, CDC73, CDH2, CDIPT, CDK1, CDK11A, CDK4, CEBPZ, CELF1, CELF2, CEMIP, CENPV, CEP55, CERS2, CFL1, CHCHD3, CHD4, CHERP, CHID1, CHMP4B, CHST14, CHTOP, CIRBP, CISD1, CISD2, CKAP2, CKAP4, CKAP5, CKB, CKM, CLASP1, CLEC11A, CLIC1, CLIC4, CLINT1, CLPTM1, CLPTM1L, CLPX, CLTC, CMAS, CMPK1, CNBP, CNN2, CNN3, CNOT1, CNP, CNTNAP1, COASY, COL12A1, COL18A1, COL1A1, COL1A2, COL4A1, COL4A2, COL5A1, COL6A1, COL6A3, COLGALT1, COMT, COPA, COPB1, COPB2, COPG1, COPG2, COPS2, COPS3, COPS4, COPS6, COPZ1, CORO1A, CORO1C, COTL1, COX20, COX4I1, COX5A, COX5B, COX7A2, CPD, CPNE1, CPNE3, CPOX, CPS1, CPSF3, CPSF6, CPSF7, CPT1A, CPT2, CPVL, CRAT, CRISPLD2, CRTAP, CS, CSDE1, CSE1L, CSNK2A1, CSNK2A2, CSNK2B, CSRP1, CTBP1, CTCF, CTNNA1, CTNNB1, CTNNBL1, CTNND1, CTPS1, CTSB, CTSC, CTSD, CTSF, CTTN, CUL1, CUL4B, CXCL12, CXCL5, CYB5A, CYB5B, CYB5R1, CYB5R3, CYC1, CYFIP1, CYFIP2, CYP27A1, CYRIB, DAD1, DARS1, DARS2, DAZAP1, DBN1, DBNL, DBT, DCN, DCTN1, DCTN2, DCXR, DDB1, DDOST, DDX1, DDX17, DDX18, DDX19A, DDX21, DDX23, DDX24, DDX27, DDX39A, DDX39B, DDX3X, DDX41, DDX46, DDX47, DDX5, DDX50, DDX52, DDX56, DDX6, DECR1, DECR2, DEK, DENR, DEPDC1, DES, DHCR24, DHCR7, DHRS2, DHRS4, DHRS7, DHX15, DHX30, DHX9, DIAPH1, DIS3, DKC1, DLAT, DLD, DLST, DNAJA1, DNAJA2, DNAJA3, DNAJB1, DNAJB11, DNAJC1, DNAJC10, DNAJC11, DNAJC13, DNAJC3, DNAJC8, DNM1L, DNM2, DNMT1, DNTTIP2, DPM1, DPP4, DPY19L1, DPY30, DPYSL2, DPYSL3, DRG1, DSG2, DSP, DSTN, DTD1, DTYMK, DUSP3, DYNC1H1, DYNC1I2, DYNLL1, DYNLL2, EBNA1BP2, EBP, ECH1, ECHS1, ECI1, ECI2, ECPAS, EEF1A1, EEF1B2, EEF1D, EEF1E1, EEF1G, EEF2, EEFSEC, EFEMP1, EFEMP2, EFHD2, EFTUD2, EHD1, EHD2, EHD4, EHHADH, EIF1AX, EIF2A, EIF2AK2, EIF2B5, EIF2S1, EIF2S2, EIF2S3, EIF3A, EIF3B, EIF3C, EIF3D, EIF3E, EIF3F, EIF3G, EIF3H, EIF3I, EIF3L, EIF3M, EIF4A1, EIF4A2, EIF4A3, EIF4B, EIF4G1, EIF4G2, EIF4H, EIF5, EIF5A, EIF5B, EIF6, ELAVL1, ELOB, ELOC, EMC1, EMC3, EMC7, EMD, EMG1, EMILIN1, EMILIN2, EML4, ENO1, ENO3, EPB41L2, EPHX1, EPRS1, ERAP1, ERGIC1, ERH, ERLEC1, ERLIN1, ERLIN2, ERO1A, ERP29, ERP44, ESD, ESYT1, ESYT2, ETF1, ETFA, ETFB, ETFDH, ETHE1, EWSR1, EXOC2, EXOC4, EXOSC3, EXOSC9, EZR, FABP1, FAF2, FAH, FAM107B, FAM120A, FAM162A, FAM3C, FARSA, FARSB, FASN, FASTKD4, FBL, FBLN2, FBN1, FDFT1, FDPS, FDXR, FECH, FEN1, FERMT2, FERMT3, FH, FIP1L1, FIS1, FKBP10, FKBP11, FKBP3, FKBP4, FKBP5, FKBP8, FLII, FLNA, FLNB, FLNC, FLOT1, FLOT2, FMNL1, FNDC3B, FRG1, FSCN1, FTH1, FTL, FTSJ3, FUBP1, FUBP3, FUS, FXR1, FXR2, G3BP1, G3BP2, G6PD, GALE, GALK1, GALNT2, GANAB, GAPDH, GAR1, GART, GBA1, GBE1, GCDH, GCLM, GCN1, GDF15, GDI2, GET3, GFM1, GFPT1, GFPT2, GGH, GK, GLB1, GLG1, GLIPR2, GLS, GLUD1, GLYR1, GMFG, GMPPA, GMPS, GNAI2, GNAI3, GNAS, GNB1, GNB2, GNL2, GNL3, GOLT1B, GORASP2, GOT1, GOT2, GPAM, GPC1, GPC3, GPC6, GPD2, GPI, GPX1, GRB2, GREM1, GRHPR, GRPEL1, GRSF1, GSK3B, GSN, GSPT1, GSR, GSTK1, GSTM3, GSTO1, GSTP1, GTF2I, GTF3C5, GTPBP4, GYS1, H1-0, H1-1, H1-10, H1-2, H1-3, H1-4, H1-5, H2AC14, H2AC6, H2AX, H2AZ2, H2BC12, H2BC21, H3-3A, H3-7, H3C15, H4C1, H6PD, HACD3, HACL2, HADH, HADHA, HADHB, HAT1, HBS1L, HCFC1, HCLS1, HDAC1, HDAC2, HDGF, HDGFL2, HDLBP, HEATR1, HIBADH, HIGD1A, HINT1, HINT2, HK1, HK2, HK3, HLA-A, HLA-B, HLA-C, HM13, HMGA1, HMGA2, HMGB1, HMGB2, HMGB3, HMGCL, HMGCS1, HMGCS2, HMGN1, HMGN2, HMGN4, HMOX2, HNRNPA0, HNRNPA1, HNRNPA2B1, HNRNPA3, HNRNPAB, HNRNPC, HNRNPD, HNRNPDL, HNRNPF, HNRNPH1, HNRNPH2, HNRNPH3, HNRNPK, HNRNPL, HNRNPLL, HNRNPM, HNRNPR, HNRNPU, HNRNPUL1, HNRNPUL2, HP1BP3, HPCAL1, HPF1, HS2ST1, HSD11B1, HSD17B10, HSD17B11, HSD17B12, HSD17B4, HSD17B8, HSDL2, HSP90AA1, HSP90AB1, HSP90B1, HSPA13, HSPA14, HSPA1B, HSPA2, HSPA4, HSPA5, HSPA6, HSPA8, HSPA9, HSPB1, HSPD1, HSPE1, HSPG2, HSPH1, HTRA1, HUWE1, HYOU1, IARS1, IARS2, ICAM1, ICMT, IDH1, IDH2, IDH3A, IDH3B, IDH3G, IFI16, IGF2BP1, IGF2BP2, IGF2BP3, IGF2R, IGFBP7, IK, IKBIP, IL33R, ILF2, ILF3, ILK, ILKAP, IMMT, IMP3, IMPDH2, INF2, IPO4, IPO5, IPO7, IPO9, IQGAP1, ITGA2, ITGA5, ITGAM, ITGAV, ITGB1, ITGB2, ITM2B, ITPA, ITPR2, ITPR3, IVD, JMJD6, JUP, KARS1, KDSR, KHDRBS1, KHSRP, KIF11, KIF20A, KIF23, KIF2A, KIF2C, KIF4A, KIF5B, KIFC1, KPNA2, KPNA4, KPNA6, KPNB1, KRR1, KRT18, KTN1, LACTB, LAMA1, LAMA4, LAMA5, LAMB1, LAMC1, LAMP1, LAMTOR1, LAP3, LARS1, LAS1L, LASP1, LBR, LCP1, LDHA, LDHB, LEMD2, LEMD3, LETM1, LGALS1, LGALS3, LGALS3BP, LIMA1, LMAN1, LMAN2, LMF2, LMNA, LMNB1, LMNB2, LONP1, LONP2, LOX, LOXL2, LPCAT1, LPCAT3, LRP1, LRPAP1, LRPPRC, LRRC47, LRRC59, LRWD1, LSP1, LTA4H, LTBP1, LTF, LUC7L2, LUC7L3, LUZP1, LYAR, MACROD1, MACROH2A1, MACROH2A2, MAGOHB, MAGT1, MAN1A1, MANF, MAOA, MAOB, MAP1B, MAP2K2, MAP4, MAP4K4, MAPK1, MAPK14, MAPK3, MAPRE1, MAPRE2, MARCKSL1, MAT1A, MAT2A, MATR3, MBNL1, MBOAT7, MBP, MCCC2, MCM2, MCM3, MCM4, MCM5, MCM6, MCM7, MCU, MDC1, MDH1, MDH2, MDK, MDN1, ME2, MECP2, METAP1, METAP2, MFAP1, MFAP2, MFGE8, MFN2, MGST1, MGST2, MGST3, MICOS13, MIMS1, MKI67, MLEC, MME, MMGT1, MMP14, MMUT, MOGS, MOV10, MPC2, MPDU1, MPHOSPH10, MPI, MPO, MPST, MRE11, MRPL11, MRPL12, MRPL15, MRPL19, MRPL22, MRPL37, MRPL4, MRPL44, MRPL46, MRPS17, MRPS22, MRPS25, MRPS27, MRPS34, MRPS35, MRPS5, MRPS7, MRPS9, MRTO4, MSH2, MSH6, MSN, MT-CO2, MT2A, MTA2, MTCH1, MTCH2, MTDH, MTHFD1, MTHFD1L, MTREX, MTTP, MTX1, MTX2, MVK, MVP, MYADM, MYBBP1A, MYDGF, MYH10, MYH14, MYH6, MYH7, MYH9, MYL12A, MYL3, MYL6, MYO1B, MYO1C, MYO1E, MYO6, NAA15, NACA, NADK2, NAGK, NAMPT, NANS, NAP1L1, NAP1L4, NAPA, NARS1, NASP, NAT10, NCBP1, NCEH1, NCKAP1, NCLN, NCSTN, NDRG1, NDUFA10, NDUFA11, NDUFA12, NDUFA13, NDUFA2, NDUFA5, NDUFA6, NDUFA7, NDUFA8, NDUFA9, NDUFAB1, NDUFAF3, NDUFB10, NDUFB4, NDUFB5, NDUFB6, NDUFB7, NDUFB8, NDUFB9, NDUFS1, NDUFS2, NDUFS3, NDUFS6, NDUFS7, NDUFS8, NDUFV1, NDUFV2, NES, NFS1, NHERF1, NHP2, NIBAN2, NID1, NID2, NIFK, NIPBL, NIPSNAP1, NIPSNAP2, NME2, NME3, NMT1, NNMT, NNT, NOC2L, NOC3L, NOL10, NOL11, NOL6, NOLC1, NOMO2, NONO, NOP16, NOP2, NOP56, NOP58, NPEPPS, NPM1, NPM3, NPR3, NQO1, NRAS, NRM, NRP1, NSDHL, NSF, NSFL1C, NSUN2, NT5C2, NT5DC2, NT5E, NUBP2, NUCB1, NUCKS1, NUCLEOLIN, NUDC, NUDT21, NUMA1, NUP107, NUP155, NUP160, NUP188, NUP205, NUP210, NUP35, NUP43, NUP54, NUP58, NUP88, NUP93, NUP98, NXF1, OAT, OGDH, OLA1, OPA1, ORC5, OSBPL8, OSBPL9, OSTF1, OTUB1, OXCT1, OXSM, OXSR1, P3H1, P4HA1, P4HA2, P4HB, PA2G4, PABPC1, PABPC4, PABPN1, PAFAH1B1, PAFAH1B2, PAFAH1B3, PAICS, PAK2, PALM2AKAP2, PAPSS2, PARK7, PARP1, PARVA, PBXIP1, PC, PCBP1, PCBP2, PCCA, PCCB, PCK2, PCMT1, PCNA, PCOLCE, PCYOX1, PCYOX1L, PCYT1A, PDCD11, PDCD6, PDCD6IP, PDE12, PDE2A, PDGFC, PDHA1, PDHB, PDHX, PDIA3, PDIA4, PDIA5, PDIA6, PDLIM1, PDP1, PDPR, PDS5A, PDS5B, PDXK, PEBP1, PECR, PELO, PELP1, PES1, PFKL, PFKM, PFKP, PFN1, PFN2, PGAM1, PGAM5, PGD, PGK1, PGM1, PGM3, PGP, PGRMC1, PGRMC2, PHB1, PHB2, PHGDH, PHPT1, PI4K2A, PICALM, PIGS, PIGT, PIN1, PIP4K2C, PIPOX, PITRM1, PKM, PLAA, PLAUR, PLEC, PLIN2, PLOD1, PLOD2, PLOD3, PLRG1, PLS3, PML, PMPCA, PMPCB, PNN, PNPT1, POFUT1, POLDIP2, POLDIP3, POLR2A, POLR2B, POLR2H, PON2, POR, POSTN, PPA1, PPA2, PPIA, PPIB, PPID, PPIF, PPIG, PPIL1, PPM1G, PPP1CA, PPP1CB, PPP1CC, PPP2CA, PPP2R1A, PPP3CA, PPT1, PRC1, PRCP, PRDX1, PRDX2, PRDX3, PRDX4, PRDX5, PRDX6, PREB, PREP, PRKAA1, PRKACA, PRKAG1, PRKAR1A, PRKAR2A, PRKCA, PRKCSH, PRKDC, PRKRA, PRMT1, PRP4K, PRPF19, PRPF3, PRPF31, PRPF38A, PRPF4, PRPF40A, PRPF6, PRPF8, PRPS1, PRPSAP1, PSAT1, PSIP1, PSMA1, PSMA2, PSMA3, PSMA4, PSMA5, PSMA6, PSMA7, PSMB1, PSMB3, PSMB4, PSMC1, PSMC2, PSMC3, PSMC4, PSMC6, PSMD1, PSMD11, PSMD12, PSMD13, PSMD14, PSMD2, PSMD3, PSMD4, PSMD6, PSMD7, PSMD8, PSME1, PSME2, PSME3, PSPC1, PTBP1, PTBP3, PTCD3, PTGES2, PTGES3, PTGR1, PTMA, PTPN1, PTPN6, PTPRC, PTPRE, PTRH2, PTTG1IP, PTX3, PUF60, PUM3, PURA, PURB, PWP2, PXDN, PYCR1, PYCR2, PYGB, PYGL, PYGM, QDPR, QKI, QSOX1, RAB10, RAB11B, RAB13, RAB14, RAB18, RAB1A, RAB1B, RAB21, RAB27A, RAB27B, RAB2A, RAB34, RAB35, RAB3D, RAB3GAP2, RAB5A, RAB5B, RAB5C, RAB6A, RAB7A, RAB8A, RAB8B, RAC1, RAC2, RACGAP1, RACK1, RAD21, RAD23B, RAD50, RAE1, RALA, RALY, RAN, RANBP1, RANBP2, RANGAP1, RAP1A, RAP1B, RAP2C, RARS1, RBBP4, RBBP7, RBM14, RBM15, RBM25, RBM28, RBM3, RBM39, RBM4, RBM8A, RBMX, RBX1, RCC1, RCC2, RCL1, RCN1, RCN2, RDH11, RDX, RECQL, RER1, RFC1, RFC2, RFC3, RFC4, RFC5, RFTN1, RHEB, RHOA, RHOC, RHOG, RHOT1, RHOT2, RIF1, RMDN3, RNF20, RNF213, RNH1, RNPS1, RO60, ROMO1, RPA1, RPA3, RPF2, RPL10, RPL10A, RPL11, RPL12, RPL13, RPL13A, RPL14, RPL15, RPL17, RPL18, RPL18A, RPL19, RPL21, RPL22, RPL23, RPL23A, RPL24, RPL26, RPL27, RPL27A, RPL28, RPL29, RPL3, RPL30, RPL31, RPL32, RPL34, RPL35, RPL35A, RPL36, RPL36AL, RPL37A, RPL38, RPL4, RPL5, RPL6, RPL7, RPL7A, RPL7L1, RPL8, RPL9, RPLP0, RPLP2, RPN1, RPN2, RPRD1A, RPRD1B, RPRD2, RPS10, RPS11, RPS12, RPS13, RPS14, RPS15, RPS15A, RPS16, RPS17, RPS18, RPS19, RPS2, RPS20, RPS21, RPS23, RPS24, RPS25, RPS26, RPS27, RPS27A, RPS27L, RPS28, RPS3, RPS3A, RPS4X, RPS5, RPS6, RPS6KA1, RPS6KA3, RPS7, RPS8, RPS9, RPSA, RRAGA, RRAGC, RRAS, RRAS2, RRBP1, RRM1, RRP1, RRP12, RRP15, RRP1B, RRP8, RRP9, RSL1D1, RSU1, RTCA, RTCB, RTN3, RTN4, RTRAF, RUVBL1, RUVBL2, S100A10, S100A11, S100A6, SACM1L, SAE1, SAFB, SAMHD1, SAMM50, SAP18, SAR1A, SAR1B, SARNP, SARS2, SART3, SCAF4, SCAMP2, SCARB2, SCCPDH, SCFD1, SCP2, SCRN1, SCYL1, SDC4, SDCBP, SDF2, SDF4, SDHA, SDHB, SEC11A, SEC13, SEC22B, SEC23A, SEC23B, SEC24A, SEC24B, SEC24C, SEC31A, SEC61A1, SEC61B, SEC61G, SEC62, SEC63, SEL1L, SERBP1, SERPINA3, SERPINE1, SERPINE2, SERPING1, SERPINH1, SET, SF1, SF3A1, SF3A2, SF3A3, SF3B1, SF3B2, SF3B3, SF3B4, SF3B5, SFPQ, SFXN1, SFXN3, SGPL1, SH3BGRL3, SH3GLB1, SHCBP1, SHMT2, SKIC2, SKIC3, SKIC8, SLC16A1, SLC16A3, SLC1A5, SLC25A1, SLC25A10, SLC25A11, SLC25A12, SLC25A13, SLC25A20, SLC25A22, SLC25A24, SLC25A3, SLC25A4, SLC25A5, SLC25A6, SLC2A1, SLC39A14, SLC39A7, SLC3A2, SLFN11, SLFN5, SLIRP, SMARCA1, SMARCA4, SMARCA5, SMARCB1, SMARCC2, SMC1A, SMC2, SMC3, SMC4, SMCHD1, SMPD4, SMS, SMU1, SNAP23, SND1, SNRNP200, SNRNP40, SNRNP70, SNRPA, SNRPA1, SNRPB, SNRPB2, SNRPC, SNRPD1, SNRPD2, SNRPD3, SNRPE, SNRPF, SNRPG, SNU13, SNW1, SNX2, SNX3, SNX6, SOAT1, SOD1, SOD2, SON, SORD, SPARC, SPATS2L, SPCS2, SPCS3, SPR, SPTAN1, SPTBN1, SPTLC1, SQOR, SQSTM1, SRI, SRM, SRP14, SRP54, SRP68, SRP72, SRP9, SRPRA, SRPRB, SRPX, SRPX2, SRRM1, SRRM2, SRRT, SRSF1, SRSF10, SRSF11, SRSF2, SRSF3, SRSF4, SRSF5, SRSF6, SRSF7, SRSF9, SSB, SSBP1, SSR1, SSR3, SSR4, SSRP1, ST13, STAG2, STAT1, STAT3, STAU1, STIP1, STK10, STK26, STK4, STMN1, STOM, STOML2, STRAP, STT3A, STT3B, STXBP2, SUB1, SUCLA2, SUCLG1, SUCLG2, SULT1A1, SULT1A4, SUMF2, SUMO2, SUN1, SUN2, SUPT16H, SUPT5H, SUPV3L1, SURF4, SYK, SYNCRIP, SYNE1, SYNE2, SYNJ2BP, TACO1, TAF15, TAGLN2, TALDO1, TAP1, TAP2, TARDBP, TARS1, TARS2, TBC1D15, TBL2, TBL3, TCEA1, TCERG1, TCIRG1, TCOF1, TCP1, TECR, TES, TEX10, TFAM, TFPI2, TGFBI, TGM2, THBS1, THBS2, THEM6, THOC2, THOC6, THRAP3, TIAL1, TIMM44, TIMM50, TIMM9, TJP2, TK1, TKFC, TKT, TLN1, TM9SF2, TM9SF3, TM9SF4, TMA7, TMCO1, TMED10, TMED2, TMED4, TMED7, TMED9, TMEM109, TMEM11, TMEM14C, TMEM165, TMEM214, TMEM245, TMEM263, TMEM33, TMEM43, TMEM65, TMOD3, TMPO, TMSB10, TMSB4X, TMT1A, TMTC3, TMX1, TMX2, TMX3, TMX4, TNC, TNFAIP6, TNPO1, TOMM22, TOMM34, TOMM40, TOMM70, TOP1, TOP2A, TOP2B, TOR1AIP1, TOR4A, TP53, TP53BP1, TPI1, TPM1, TPM3, TPM4, TPP1, TPR, TPT1, TPX2, TRA2A, TRA2B, TRAP1, TRIM25, TRIM28, TRIP12, TRIP13, TRMT10C, TSFM, TSLIG3B, TSN, TSR1, TST, TTLL12, TTN, TUBA1A, TUBA1B, TUBA1C, TUBA4A, TUBB, TUBB2A, TUBB2B, TUBB3, TUBB4A, TUBB4B, TUBB6, TUBB8, TUFM, TUT7, TWF2, TXN, TXNDC5, TXNL1, U2AF1, U2AF2, U2SURP, UBA1, UBA2, UBA6, UBAP2L, UBE2I, UBE2M, UBE2N, UBR4, UBTF, UCHL1, UFL1, UGDH, UGGT1, UGP2, UNC45A, UPF1, UPP1, UQCRB, UQCRC1, UQCRC2, UQCRFS1, UQCRH, UQCRQ, URB1, USO1, USP10, USP14, USP39, USP5, USP7, USP9X, UTP15, UTP18, UTP20, UTP4, UTP6, UTRN, VAC14, VAMP3, VAPA, VAPB, VARS1, VASP, VAT1, VCAN, VCL, VCP, VDAC1, VDAC2, VDAC3, VIL1, VIM, VPS26A, VPS26B, VPS29, VPS35, VPS4A, VPS4B, VRK1, VTN, WARS1, WASHC5, WBP11, WDR1, WDR18, WDR3, WDR36, WDR43, WDR46, WDR5, WDR75, WDR82, WNT5A, XPNPEP1, XPO1, XRCC5, XRCC6, XRN2, YARS1, YARS2, YBX1, YIPF5, YLPM1, YME1L1, YWHAB, YWHAE, YWHAG, YWHAH, YWHAQ, YWHAZ, ZC3H18, ZC3HAV1, ZFR, ZMPSTE24, ZMYND8, ZNF207, ZNF326, ZYX
Column: JAH3-14-e038945-s001.xlsx-DatasetS6_DDA-MS_HFpEF_v_con-Gene_Name; JAH3-14-e038945-s001.xlsx-DatsetS9_Transcript_Prot_Merge-HFpEF

Paper: PMC12132713 (part 2 of 4)
